Paper: PMC10667490 (part 2 of 2)
Source: Rummagene, which extracts columns of genes from supplementary tables. Genes are given as human symbols even where the study used another organism, and not in the table's order.

Column: 41467_2023_43326_MOESM8_ESM.xlsx-RNF214_BioID_Comparison-RNF214_targets_BioE3
Caption: BioE3 experiment performed on HEK293FT stable cell line expressing TRIPZ-bioGEFUbnc and transfected with a EFS-BirA-MARCH**5**  Supplementary Data 5
Genes (107): ACLY ACOT7 ANXA5 APPL1 ARCN1 BCOR BRAP CAND1 CAPN1 CBR1 CEP55 CLTC COPB2 CTNNA2 DCTN1 DDB1 DDX19A DDX3X DHX9 DIAPH1 DRG1 DRG2 EEF1A2 EEF1G EIF3A EIF3L EIF3M EIF4A1 EIF4G1 EIF4G2 EIF5B ENO1 EPS15L1 EZR FARSB FASN FLNA GDI2 GIGYF2 HNRNPA2B1 HNRNPC HNRNPM HSPA4 IARS1 KIF5B KPNA2 LDHB LRRC47 MAP4 MYCBP2 MYH9 NCAPG NUB1 OTUB1 PARP1 PCBP1 PCNA PGAM1 PGD PGK1 PICALM PLIN3 PNP PPP2R1A RANGAP1 RARS1 RING1 RNF20 RNF220 RNF25 RNF40 ROCK1 RPLP0 RPS10 RPS3 RPS7 RUVBL1 RUVBL2 SCYL2 SERBP1 SF3B2 SNX2 SNX27 SPAG9 SPTBN1 SSRP1 STAT3 TARS1 TKT TRIM25 TRIP13 UBA1 UBE2O UBE2Q1 UBR1 UBR2 USO1 USP15 USP24 USP9X VCL VIM XPOT YARS1 YWHAE ZFYVE16 ZNF598

Column: 41467_2023_43326_MOESM8_ESM.xlsx-RNF214_BioID_Comparison-BioID_and_RNF214_targets_BioE3
Caption: BioE3 experiment performed on HEK293FT stable cell line expressing TRIPZ-bioGEFUbnc and transfected with a EFS-BirA-MARCH**5**  Supplementary Data 5
Genes (60): ACOT7 ARCN1 BCOR BRAP CAND1 CEP55 CLTC COPB2 DCTN1 DDX3X DHX9 DIAPH1 DRG1 EEF1G EIF3A EIF3L EIF3M EIF4A1 EIF4G1 EIF4G2 ENO1 EPS15L1 FARSB FASN FLNA GIGYF2 HNRNPA2B1 HNRNPC HNRNPM HSPA4 IARS1 KIF5B KPNA2 LDHB MAP4 MYH9 PARP1 PCBP1 PPP2R1A RANGAP1 RARS1 RPLP0 RPS10 RPS3 RPS7 RUVBL1 RUVBL2 SERBP1 SF3B2 SPAG9 STAT3 TKT UBE2O USP15 USP9X VIM XPOT YWHAE ZFYVE16 ZNF598

Column: 41467_2023_43326_MOESM10_ESM.xlsx-NEDD43M_BioE3-Gene_name
Caption: a–c Ubnc (L**7**)  Supplementary Data 7
Genes (368): ABCE1 ABRAXAS2 ACACA ACLY ACTG1 ALDOA AMOT AMOTL2 ANKRD13A ANXA1 ANXA2 APOD ARCN1 ARF1 ARG1 ARL2 ASNS ATAD3A ATP1A1 ATP1B3 ATP5F1A ATP5F1B ATXN10 ATXN3 AUP1 AURKB AZGP1 BAG6 BIRC6 BLMH BUB3 CALML5 CALR CAPN1 CASP14 CAVIN1 CCDC50 CCT2 CCT3 CCT4 CCT5 CCT6A CCT7 CCT8 CDC23 CDC34 CDC6 CDK1 CDK2 CGN CKAP2 CKB COMMD4 COPB2 COPS3 CPNE9 CPSF6 CSDE1 CSTA CTNNA1 CTNNA2 CTNNB1 CTNND1 CTSD DCAF7 DCD DCTN4 DDB1 DDI2 DDX1 DDX39B DDX3X DDX5 DHFR DIAPH3 DNA2 DNAJC7 DPM1 DRG1 DRG2 DSC1 DSG1 DSP DUSP1 DYNLRB1 EDC4 EEF1A1 EEF1D EEF1G EEF2 EFTUD2 EIF2S1 EIF3A EIF3B EIF3E EIF3G EIF3L EIF4A1 EIF4A3 ENO1 EPS15 ERH ESS2 EXOSC2 EZR FABP5 FAF1 FAF2 FARSA FASN FDFT1 FKBP4 FLII FLNA GAPDH GFPT1 GNA13 GNAI1 GNAI3 GNAS GNE GOSR1 GOT2 GPS1 GSDMA GTF2H2C H1-2 H2AC14 H2BC13 H4C1 HARS1 HAT1 HECTD1 HERC4 HLA-A HNRNPA1 HNRNPA2B1 HNRNPC HNRNPF HNRNPH1 HNRNPK HSP90AA1 HSP90AB1 HSPA1B HSPA4 HSPA5 HSPA6 HSPA8 HSPA9 HSPB1 HSPD1 HUWE1 IGF2BP1 IGF2BP3 ILF2 IMPDH2 IRS4 ITM2C JUP KPNA2 KPRP LARS1 LAS1L LDHA LDHB LGALS7 LMNB1 LMNB2 LRRC59 MACROH2A1 MAGED1 MCCC1 MCM3 MCM7 MIB1 MICU1 MSH2 MYO6 NAA15 NAP1L1 NCAPG NCAPG2 NCCRP1 NDFIP1 NDFIP2 NDUFA13 NDUFB10 NDUFS3 NEDD4L NME1 NONO NSDHL NSFL1C NUDT21 NUP155 OTUB1 PABPC1 PARP1 PC PCBP1 PCBP2 PCCA PCM1 PCNA PDCD6IP PFN1 PGAM1 PGD PHB1 PHB2 PHGDH PI4K2A PICK1 PIK3C2A PIP PIP5K1A PITPNB PKM PKP1 PLD3 POLD1 PPAT PPP1CC PPP2CA PPP2R2A PPP4C PRDX1 PRKDC PRRC2A PSAT1 PSMA4 PSMA5 PSMA6 PSMB1 PSMB2 PSMB3 PSMB4 PSMC1 PSMC2 PSMC3 PSMC5 PSMC6 PSMD1 PSMD2 PSMD3 PSMD4 PSME3 PYGL RAB1B RAB5C RAB7A RABGEF1 RACK1 RAD23A RAD23B RANBP2 RANGAP1 RDH11 RFC3 RFC5 RHOBTB3 RNF5 RPA1 RPL11 RPL24 RPL7A RPLP0 RPLP2 RPS10 RPS20 RPS3 RPS7 RPSA RUVBL1 RUVBL2 S100A7 S100A9 SAMHD1 SBSN SCAMP3 SEC22B SEPTIN2 SERBP1 SERPINB12 SERPINB3 SERPINB4 SFPQ SHMT1 SIRT1 SLC1A5 SLC3A2 SMC1A SMCR8 SND1 SNRPA1 SNRPN SNX17 SNX27 SPART SRP68 STAU1 STOM TBC1D15 TBL3 TCAF1 TCP1 TDP2 TELO2 TFRC TGM1 TGM3 TJP1 TMEM59 TP53BP2 TRAFD1 TRIM11 TRIP12 TRIP13 TRPC4AP TTK TUBA1C TUBB TUFM TYMS UBA1 UBA52 UBA6 UBE2J2 UBE2K UBE2O UBE2Q1 UBE2S UBE2T UBE2Z UBE3A UBQLN2 UBXN1 UBXN7 USP14 USP19 USP24 USP25 USP5 USP9X UTP15 UTP6 VAMP2 VAMP3 VCP VDAC1 VDAC2 VDAC3 VIM VPS26A VPS33A WBP2 WDR6 WRNIP1 WWOX XRCC5 YBX1 YTHDC2 YWHAE YWHAZ ZCCHC3 ZG16B ZNF598 ZWINT

Column: 41467_2023_43326_MOESM4_ESM.xlsx-RNF4_BioE3-Gene_Name
Caption: streptavidin pull-down eluates by LC-MS in order to identify the specific targets of RNF4. **1**  Supplementary Data 1
Genes (400): A2ML1 ABCE1 ACACA ACACB ACLY ACTG1 ACTN1 ADAR ADNP ADRM1 AHCY AHSA1 ALDOA ANP32E ANXA1 ANXA2 ANXA5 ANXA6 APEX1 APPL1 ARG1 ARID3A ARID3B ATP1A1 ATP5F1A ATP5F1B ATXN3 AZGP1 BCOR BLMH BOD1L1 BRD3 CALML3 CALML5 CALR CAND1 CAP1 CASP14 CAT CBR1 CCDC50 CCT2 CCT6A CCT8 CDC5L CHD4 CKB CLTC COPS3 COPS7A CPSF6 CSE1L CSNK2B CSTA CSTF3 CTNNA1 CTSD CTTN CUL2 CWC27 DCD DCUN1D1 DDB1 DDI2 DDX1 DDX17 DDX21 DDX39B DDX3X DDX46 DDX5 DEK DHX15 DHX16 DHX9 DIS3 DNAJA1 DNAJC7 DNMT1 DSC1 DSG1 DSP DYNC1H1 EEF1A2 EEF1D EEF1G EEF2 EIF3A EIF4A1 EIF5B ENO1 ENO2 EPS15 EXOSC9 EZR FABP5 FAF1 FAF2 FAM50A FANCD2 FANCI FASN FBRS FDPS FEN1 FKBP4 FLNB FUS GAPDH GARS1 GDI2 GFPT1 GGCT GIGYF2 GMPS GOT2 GTF2I H1-10 H1-2 H1-4 H2AC20 H2AZ2 H2BC13 H2BC26 HAT1 HDAC2 HMGB1 HNRNPA1 HNRNPA2B1 HNRNPA3 HNRNPAB HNRNPC HNRNPD HNRNPF HNRNPH1 HNRNPK HNRNPL HNRNPM HNRNPR HNRNPU HSP90AA1 HSP90AB1 HSP90B1 HSPA1B HSPA4 HSPA4L HSPA5 HSPA6 HSPA8 HSPA9 HSPB1 HSPD1 HSPH1 HUWE1 IGF2BP1 ILF3 IPO7 IRS4 JUP KHSRP KIF5B KPNA2 KPNB1 LCN2 LDHA LDHB LGALS7 LIG3 LMNA LMNB1 LMNB2 LRRC59 LUC7L3 MACROH2A1 MACROH2A2 MAP4 MAT2A MATR3 MCCC1 MCM2 MCM3 MCM6 MCM7 MDC1 MGA MKI67 MSH2 MSH6 MTA2 MTHFD1 MYCBP2 MYH14 MYH9 NACA NAP1L1 NASP NBN NME1 NOLC1 NONO NOP2 NOP58 NPEPPS NPM1 NSDHL NSFL1C NSUN2 NUB1 NUCLEOLIN NUDC NUMA1 NUP153 NUP50 OTUB1 OTUD5 PA2G4 PABPC1 PAICS PARP1 PC PCBP1 PCBP2 PCCA PCNA PDCD6IP PDE12 PDIA3 PDIA4 PDIA6 PFN1 PGAM1 PGD PGK1 PHGDH PIP PKM PKP1 PLIN3 PLS3 PNP POF1B PPA1 PPIL4 PPM1G PRDX1 PRKDC PRMT1 PRPF19 PSIP1 PSMA6 PSMC3 PSMC6 PSMD1 PSMD2 PSMD3 PSMD4 PSME3 PTBP1 PTMA RACK1 RAD18 RAD23B RAD50 RANGAP1 RARS1 RBBP4 RBM12 RBMX RECQL RFC1 RIF1 RING1 RNF2 RNF20 RNF220 RNF25 RNF40 RPA1 RPL5 RPS10 RPS3 RPS7 RPSA RSL1D1 RTF1 RUVBL1 RUVBL2 S100A7 S100A8 S100A9 SAP30BP SARNP SERPINB1 SERPINB12 SERPINB3 SERPINE2 SERPINH1 SET SF3A1 SF3B1 SF3B2 SFN SFPQ SIN3B SLTM SMARCA2 SMARCA5 SMARCC1 SMARCC2 SMARCE1 SMC1A SMC3 SMC4 SND1 SNRNP200 SPART SPEN SRRM2 SSB SSRP1 STAT3 STIP1 SUMO1 SUMO2 SUPT16H SUPT5H SYNCRIP TALDO1 TBC1D15 TCERG1 TCOF1 TCP1 TDP2 TGM1 TGM3 THOC2 TKT TMPO TNPO1 TOP1 TOP2A TOP2B TOX4 TP53BP1 TPI1 TRIM25 TRIM28 TRIM33 TUBA1A TUBA1C TUBB TUBB3 TUBB4B TUFM TYMP U2SURP UBA1 UBA2 UBA3 UBA6 UBE2E2 UBE2K UBE2N UBE2O UBE2Q1 UBE2S UBE2T UBE3A UBQLN2 UBR1 UBTF UBXN1 UBXN7 UHRF1 UHRF2 UIMC1 USP15 USP25 USP28 USP34 USP48 USP5 USP7 USP9X VCP VDAC1 VIM WAC WAPL WBP2 WRNIP1 XPO1 XPO7 XRCC5 XRCC6 YARS1 YWHAE YWHAQ YWHAZ ZBTB33

Column: 41467_2023_43326_MOESM4_ESM.xlsx-RNF4_targets_vs_PML_NBs-PML_interactome_Barroso-Gomila_et_al
Caption: streptavidin pull-down eluates by LC-MS in order to identify the specific targets of RNF4. **1**  Supplementary Data 1
Genes (269): ACACA AHDC1 ANLN API5 ARG1 ARK2N ARNT ATF7IP ATXN7 BBX BCOR BHLHE40 BLM BRCA1 BRIP1 C1orf35 CACUL1 CASP14 CBX4 CCDC174 CCNT1 CCZ1 CDC5L CDK11A CDK7 CDSN CFDP1 CHD8 CMTR1 CNN2 CREBBP CWC27 CWF19L2 DAXX DDX42 DHX15 DHX16 DHX38 DIS3 DNAJC17 DNAJC9 ELF2 EMSY EP400 ERC2 ERCC3 ESS2 EXOSC9 EYA3 FAM50A FOXK1 FOXM1 FUBP1 GLO1 GMEB2 GPKOW GTF2A1 GTF2B GTF2E1 GTF2E2 GTF2F2 GTF2H1 GTF3C4 HCFC1 HDX HELLS HIPK1 HIRA HMCES HNRNPA1 HNRNPK HNRNPM HSF1 HSPA8 ICE2 IFI16 IK ILKAP INTS13 IRF2BP2 JMJD1C JPT1 JUNB KANSL3 KDM3A KDM3B KIF18A KIF23 KLF10 KNL1 L3MBTL3 LIG3 LIN54 LYZ LZIC MAMLD1 MASTL MCM10 MED1 MED15 MED23 MED26 MED8 MEF2D MGA MIS18A MLH1 MSH3 MYBL2 NAB1 NBN NCOA1 NCOA2 NCOR1 NCOR2 NELFA NELFE NFIL3 NFRKB NNMT NONO NOSIP NPAT NR2C1 NR2C2 NSRP1 NUCLEOLIN NUFIP2 NUP50 NXF1 PAPOLG PARP1 PC PCBP4 PCCA PCNP PDS5A PHF21A PHF3 PIAS1 PIAS2 PIAS3 PIAS4 PKP1 PML PMS1 POLD3 POLK POP4 PPIL2 PPP1R10 PPP4R3A PPP4R3B PPWD1 PRCC PRPF18 PRPF3 PRPF4 PRPF40A PSME3 PSME3IP1 PUS7 QRICH1 QSER1 RAD54L2 RANBP2 RBM12 RBM22 RECQL RFC4 RGPD3 RMI1 RNF169 RNF20 RNMT RPA1 RSBN1L RTF1 RTF2 RTRAF SAMHD1 SAP30BP SART1 SART3 SBNO1 SDE2 SENP5 SENP6 SERPINB12 SETX SF1 SFPQ SH3PXD2B SIMC1 SLC4A1AP SLF2 SLU7 SLX4 SLX4IP SMARCAL1 SMCHD1 SMTN SNW1 SP100 SP2 STAT3 STEEP1 STK38 SUGP1 SUGP2 SUMO1 SUMO2 SUMO3 SUPT20H SYMPK TAF4 TAF6 TAF9 TBX3 TCERG1 TCF12 TCF3 TCF7L1 TDP2 TET2 TFDP1 TGM3 TLK2 TOP3A TPI1 TPX2 TRIM24 TRIM25 TRIM28 TRIM33 UBA52 UBN1 UBN2 UIMC1 USP48 USP7 VWA5A WAC WBP11 WDR70 XAB2 XRCC6 YEATS2 ZBED5 ZBTB1 ZBTB10 ZBTB33 ZBTB5 ZC3H11A ZHX2 ZMYM1 ZMYM2 ZMYM5 ZNF106 ZNF148 ZNF207 ZNF280A ZNF280B ZNF281 ZNF318 ZNF608 ZNF609 ZNHIT6 ZZZ3

Column: 41467_2023_43326_MOESM4_ESM.xlsx-RNF4_targets_vs_PML_NBs-YFP-PML_interactome_Jaffray_et_al
Caption: streptavidin pull-down eluates by LC-MS in order to identify the specific targets of RNF4. **1**  Supplementary Data 1
Genes (202): ACSL1 ACSL4 ANAPC7 ANKFY1 AP3D1 ARMCX2 ARMCX3 BAG2 BAG3 BAIAP2L1 BRAT1 CAV1 CBR1 CCDC51 CDC16 CDK18 CHCHD6 CHTF18 CLU CSE1L CSRP1 CTPS1 DDX46 DERL1 DNAJB2 DNM2 DTX3L DVL3 EEF2 EEFSEC EIF2B4 EIF3L EIF4G2 EXD2 EZHIP FAM120A FASN FDFT1 FHL2 FSCN1 GAPDH GCN1 GET3 GMPPA GOLT1B GSTO1 GTF3C3 H1-2 H1-3 H1-4 HIPK1 HP1BP3 HSPB8 HSPD1 INTS5 INTS6 IPO5 IRF2BP1 ITPR2 KRT18 LDHA LIMS1 LMO7 LONP1 LPCAT3 LRPPRC MACROH2A2 MAGEB2 MAGED2 MAP1S MBOAT7 MCRIP2 MDH1 MDN1 MED23 MED24 MMS19 MORC3 MTCH2 MTHFD1 MYBBP1A MYL12A MYL12B MYO1D MYO6 NAT10 NCAPG NOL9 NOLC1 NOP2 NSF NTPCR NUCLEOLIN OAS1 OAS3 PARP14 PARP9 PATL1 PCCA PCCB PELP1 PFKL PGK1 PIAS1 PIAS3 PIGU PKP2 PKP3 PML PRPF6 PSMC5 PSMC6 PSMD14 PSMD2 PSMD7 PTPMT1 PTPRF PXN RAD50 RASA4 RASA4B RECQL REXO4 RNF111 RNF213 RNF216 RPF2 RPL11 RPL13 RPL13A RPL14 RPL15 RPL18 RPL18A RPL19 RPL21 RPL23A RPL24 RPL26 RPL26L1 RPL3 RPL4 RPL7 RPL7A RPL8 RPS10 RPS27A RPS6 RPS7 RPS9 RRBP1 RRP12 RRS1 RSL1D1 SAP18 SEC23B SENP1 SENP2 SETX SFXN2 SFXN4 SIMC1 SLC25A22 SLC25A24 SLC25A5 SLFN5 SPATS2L SQOR SQSTM1 SUMO1 SUMO3 SYMPK TAP1 TAP2 THOC2 TNFAIP1 TOPORS TRAF2 TRIM21 TRIM22 TRIM24 TRIM28 TRIM33 TSPYL2 TUBA1C TUBB6 UBA52 UBB UBC UBR5 USO1 USP34 USP5 UTP20 VCP WRNIP1 ZC3HAV1L ZMYM2 ZMYM3 ZMYM4 ZNF516 ZNF687

Column: 41467_2023_43326_MOESM4_ESM.xlsx-RNF4_targets_vs_PML_NBs-RNF4_targets_BioE3_WT_vs_CA; 41467_2023_43326_MOESM4_ESM.xlsx-RNF4_targets_vs_SUMOylome-Unnamed_3
Caption: streptavidin pull-down eluates by LC-MS in order to identify the specific targets of RNF4. **1**  Supplementary Data 1
Genes (188): ABCE1 ACTN1 ADAR ADNP ADRM1 APEX1 ARID3A BCOR CAND1 CCDC50 CDC5L CHD4 COPS3 CSE1L CSNK2B CTNNA1 CUL2 DCUN1D1 DDB1 DDI2 DDX21 DEK DHX9 DIS3 DNAJC7 DNMT1 EIF3A EPS15 EXOSC9 FAF1 FANCD2 FANCI FBRS FDPS FEN1 FUS GARS1 GDI2 GFPT1 GTF2I H1-10 H1-2 H1-4 H2AC20 H2AZ2 H2BC13 H2BC26 HMGB1 HNRNPA1 HNRNPA2B1 HNRNPA3 HNRNPAB HNRNPF HNRNPH1 HNRNPK HNRNPL HNRNPM HNRNPR HUWE1 IGF2BP1 ILF3 IPO7 IRS4 KIF5B KPNA2 LDHB LIG3 LMNB2 LRRC59 MACROH2A1 MACROH2A2 MAP4 MCM2 MCM3 MCM7 MDC1 MGA MKI67 MSH6 MYCBP2 NASP NOP58 NPM1 NSFL1C NSUN2 NUB1 NUCLEOLIN NUMA1 NUP153 NUP50 OTUB1 OTUD5 PABPC1 PARP1 PCNA PDE12 PGAM1 PGK1 PKM PPA1 PPIL4 PRPF19 PSIP1 PSMA6 PSMC3 PSMD1 PSMD3 PSMD4 PSME3 PTMA RAD18 RAD23B RAD50 RBM12 RFC1 RIF1 RING1 RNF2 RNF20 RNF220 RNF40 RPS10 RPS3 RPS7 RSL1D1 RTF1 SARNP SET SMARCA5 SMARCC1 SMARCC2 SMC1A SMC3 SMC4 SND1 SPART SPEN SSB STAT3 SUMO1 SUMO2 SUPT16H TALDO1 TBC1D15 TCERG1 TCOF1 THOC2 TKT TMPO TNPO1 TOP1 TOP2A TOP2B TP53BP1 TRIM28 TRIM33 U2SURP UBA1 UBA2 UBA6 UBE2N UBE2O UBE2S UBE2T UBE3A UBQLN2 UBR1 UBXN1 UBXN7 UHRF1 UHRF2 UIMC1 USP25 USP28 USP34 USP48 USP5 USP7 VCP VIM WAPL WBP2 WRNIP1 XPO1 XPO7 XRCC5 XRCC6 YWHAE

Column: 41467_2023_43326_MOESM4_ESM.xlsx-RNF4_targets_vs_PML_NBs-RNF4_targets_and_PML_interactome_Barroso-Gomila_and_Jaffray
Caption: streptavidin pull-down eluates by LC-MS in order to identify the specific targets of RNF4. **1**  Supplementary Data 1
Genes (37): BCOR CDC5L CSE1L DIS3 EXOSC9 HNRNPA1 HNRNPK HNRNPM LIG3 MGA NUCLEOLIN NUP50 PARP1 PGK1 PSME3 RAD50 RBM12 RNF20 RPS10 RPS7 RSL1D1 RTF1 STAT3 SUMO1 SUMO2 TCERG1 THOC2 TRIM28 TRIM33 UIMC1 USP34 USP48 USP5 USP7 VCP WRNIP1 XRCC6

Column: 41467_2023_43326_MOESM4_ESM.xlsx-RNF4_targets_vs_SUMOylome-Unnamed_5
Caption: streptavidin pull-down eluates by LC-MS in order to identify the specific targets of RNF4. **1**  Supplementary Data 1
Genes (204): ACTN1 ADAR ADNP AHSA1 ALDOA ANXA5 ANXA6 ARID3A ARID3B ATP5F1A ATP5F1B BCOR BRD3 CALR CCDC50 CCT2 CCT6A CKB CLTC CUL2 CWC27 DCUN1D1 DDB1 DDI2 DDX21 DDX39B DDX3X DDX46 DEK DHX16 DHX9 DIS3 DNAJC7 EEF1A2 EEF1G EIF3A EIF4A1 EIF5B ENO1 ENO2 FAF1 FANCD2 FANCI FBRS FDPS FEN1 FUS GARS1 GDI2 GFPT1 GIGYF2 GTF2I H1-10 H2BC13 HAT1 HDAC2 HNRNPA1 HNRNPA3 HNRNPAB HNRNPC HNRNPF HNRNPH1 HNRNPK HNRNPL HNRNPR HSP90AA1 HSP90AB1 HSP90B1 HSPA1B HSPA4 HSPA5 HSPA6 HSPA9 HSPD1 HSPH1 HUWE1 IGF2BP1 IPO7 IRS4 KHSRP LDHA LDHB LIG3 MAP4 MATR3 MCM2 MCM3 MCM6 MDC1 MKI67 MSH2 MSH6 MYH14 NACA NAP1L1 NASP NBN NOP2 NOP58 NPM1 NSDHL NUB1 NUCLEOLIN NUDC NUMA1 NUP153 OTUD5 PA2G4 PABPC1 PDIA3 PDIA4 PDIA6 PGD PGK1 PHGDH PKM PLS3 PPA1 PPIL4 PRKDC PRMT1 PSIP1 PSMA6 PSMD1 PSMD2 PSMD3 PSMD4 RANGAP1 RARS1 RFC1 RIF1 RNF2 RNF20 RNF25 RNF40 RPA1 RPS10 RPS3 RPS7 RSL1D1 RTF1 RUVBL2 SAP30BP SERPINH1 SET SF3A1 SMARCA5 SMARCC1 SMARCC2 SMC1A SMC3 SMC4 SND1 SSB SSRP1 STAT3 STIP1 SUMO1 SUMO2 SUPT16H SYNCRIP TBC1D15 TCERG1 TCOF1 TCP1 TDP2 THOC2 TNPO1 TOP2A TOP2B TRIM25 TRIM28 TRIM33 TUBA1C TUFM U2SURP UBA2 UBA3 UBA6 UBE2K UBE2N UBE2O UBE3A UBQLN2 UBR1 UBXN1 UBXN7 UIMC1 USP25 USP28 USP34 USP48 USP5 USP7 USP9X VCP VIM WBP2 XPO1 XPO7 XRCC5 XRCC6 YWHAE YWHAZ

Column: 41467_2023_43326_MOESM4_ESM.xlsx-RNF4_targets_vs_SUMOylome-Unnamed_7
Caption: streptavidin pull-down eluates by LC-MS in order to identify the specific targets of RNF4. **1**  Supplementary Data 1
Genes (171): ABCE1 ADAR ADNP ADRM1 APEX1 ARID3A BCOR CAND1 CCDC50 CDC5L CHD4 COPS3 CSE1L CSNK2B CTNNA1 CUL2 DDB1 DDX21 DEK DHX9 DIS3 DNAJC7 DNMT1 EIF3A EXOSC9 FAF1 FANCD2 FANCI FBRS FDPS FEN1 FUS GARS1 GDI2 GTF2I H1-10 H1-2 H1-4 H2AC20 H2AZ2 H2BC13 H2BC26 HMGB1 HNRNPA1 HNRNPA2B1 HNRNPA3 HNRNPAB HNRNPF HNRNPH1 HNRNPK HNRNPL HNRNPM HNRNPR IGF2BP1 ILF3 IPO7 IRS4 KIF5B KPNA2 LDHB LIG3 LMNB2 LRRC59 MACROH2A1 MACROH2A2 MAP4 MCM2 MCM3 MCM7 MDC1 MGA MKI67 MSH6 MYCBP2 NASP NOP58 NPM1 NSUN2 NUB1 NUCLEOLIN NUMA1 NUP153 NUP50 OTUB1 PABPC1 PARP1 PCNA PDE12 PGAM1 PGK1 PKM PPA1 PPIL4 PRPF19 PSIP1 PSMA6 PSMC3 PSMD1 PSMD3 PSMD4 PSME3 PTMA RAD18 RAD23B RAD50 RBM12 RFC1 RIF1 RING1 RNF2 RNF20 RNF220 RNF40 RPS10 RPS3 RPS7 RSL1D1 RTF1 SARNP SET SMARCA5 SMARCC1 SMARCC2 SMC1A SMC3 SMC4 SND1 SPART SPEN SSB STAT3 SUMO1 SUMO2 SUPT16H TCERG1 TCOF1 THOC2 TKT TMPO TNPO1 TOP1 TOP2A TOP2B TP53BP1 TRIM28 TRIM33 U2SURP UBA1 UBA2 UBE2N UBE2T UBXN1 UBXN7 UHRF1 UHRF2 UIMC1 USP25 USP28 USP34 USP48 USP5 USP7 VCP VIM WAPL WRNIP1 XPO1 XPO7 XRCC5 XRCC6 YWHAE

Column: 41467_2023_43326_MOESM4_ESM.xlsx-RNF4_targets_vs_SUMOylome-Unnamed_9
Caption: streptavidin pull-down eluates by LC-MS in order to identify the specific targets of RNF4. **1**  Supplementary Data 1
Genes (184): ADAR ADNP AHSA1 ALDOA ANXA5 ANXA6 ARID3A ARID3B ATP5F1A ATP5F1B BCOR BRD3 CALR CCDC50 CCT2 CCT6A CKB CLTC CUL2 CWC27 DDB1 DDX21 DDX39B DDX3X DDX46 DEK DHX9 DIS3 DNAJC7 EEF1A2 EEF1G EIF3A EIF4A1 EIF5B ENO1 FAF1 FANCD2 FANCI FBRS FDPS FEN1 FUS GARS1 GDI2 GTF2I H1-10 H2BC13 HAT1 HDAC2 HNRNPA1 HNRNPA3 HNRNPAB HNRNPC HNRNPF HNRNPH1 HNRNPK HNRNPL HNRNPR HSP90AA1 HSP90AB1 HSP90B1 HSPA4 HSPA5 HSPA6 HSPA9 HSPD1 HSPH1 IGF2BP1 IPO7 IRS4 KHSRP LDHA LDHB LIG3 MAP4 MATR3 MCM2 MCM3 MCM6 MDC1 MKI67 MSH2 MSH6 MYH14 NACA NAP1L1 NASP NBN NOP2 NOP58 NPM1 NSDHL NUB1 NUCLEOLIN NUDC NUMA1 NUP153 PA2G4 PABPC1 PDIA3 PDIA4 PDIA6 PGD PGK1 PHGDH PKM PPA1 PPIL4 PRKDC PRMT1 PSIP1 PSMA6 PSMD1 PSMD2 PSMD3 PSMD4 RANGAP1 RARS1 RFC1 RIF1 RNF2 RNF20 RNF40 RPA1 RPS10 RPS3 RPS7 RSL1D1 RTF1 RUVBL2 SAP30BP SERPINH1 SET SF3A1 SMARCA5 SMARCC1 SMARCC2 SMC1A SMC3 SMC4 SND1 SSB SSRP1 STAT3 STIP1 SUMO1 SUMO2 SUPT16H SYNCRIP TCERG1 TCOF1 TCP1 TDP2 THOC2 TNPO1 TOP2A TOP2B TRIM25 TRIM28 TRIM33 TUBA1C TUFM U2SURP UBA2 UBE2K UBE2N UBXN1 UBXN7 UIMC1 USP25 USP28 USP34 USP48 USP5 USP7 USP9X VCP VIM XPO1 XPO7 XRCC5 XRCC6 YWHAE YWHAZ

Column: 41467_2023_43326_MOESM4_ESM.xlsx-RNF4_targets_vs_SUMOylome-Unnamed_11
Caption: streptavidin pull-down eluates by LC-MS in order to identify the specific targets of RNF4. **1**  Supplementary Data 1
Genes (124): ACTN1 ADAR ADNP ARID3A BCOR CCDC50 CUL2 DCUN1D1 DDB1 DDI2 DDX21 DEK DHX9 DIS3 DNAJC7 EIF3A FAF1 FANCD2 FANCI FBRS FDPS FEN1 FUS GARS1 GDI2 GFPT1 GTF2I H1-10 H2BC13 HNRNPA1 HNRNPA3 HNRNPAB HNRNPF HNRNPH1 HNRNPK HNRNPL HNRNPR HUWE1 IGF2BP1 IPO7 IRS4 LDHB LIG3 MAP4 MCM2 MCM3 MDC1 MKI67 MSH6 NASP NOP58 NPM1 NUB1 NUCLEOLIN NUMA1 NUP153 OTUD5 PABPC1 PGK1 PKM PPA1 PPIL4 PSIP1 PSMA6 PSMD1 PSMD3 PSMD4 RFC1 RIF1 RNF2 RNF20 RNF40 RPS10 RPS3 RPS7 RSL1D1 RTF1 SET SMARCA5 SMARCC1 SMARCC2 SMC1A SMC3 SMC4 SND1 SSB STAT3 SUMO1 SUMO2 SUPT16H TBC1D15 TCERG1 TCOF1 THOC2 TNPO1 TOP2A TOP2B TRIM28 TRIM33 U2SURP UBA2 UBA6 UBE2N UBE2O UBE3A UBQLN2 UBR1 UBXN1 UBXN7 UIMC1 USP25 USP28 USP34 USP48 USP5 USP7 VCP VIM WBP2 XPO1 XPO7 XRCC5 XRCC6 YWHAE

Column: 41467_2023_43326_MOESM6_ESM.xlsx-MIB1_BioE3-Gene_Name
Caption: a Western blot of BioE**3**  Supplementary Data 3
Genes (330): AARS1 ABCE1 ABRAXAS2 ACACA ACLY ACTG1 ACTN1 ADRM1 AHCY ALDOA ANKRD13A ANXA2 ANXA5 ANXA6 APOD APPL1 ARFGAP1 ARG1 ASCC3 ATP1A1 ATP2B1 ATP5F1A ATP5F1B BCOR CALCOCO2 CALML5 CALR CAND1 CCDC50 CCP110 CCT3 CCT6A CCT7 CCT8 CDC34 CDC37 CDK1 CEP131 CEP55 CFAP36 CFL1 CKAP5 CKB CLINT1 CLTC CNOT1 CSDE1 CSE1L CTNNA1 CTNND1 CTTN CYFIP2 CYLD DCD DDB1 DDI2 DDX3Y DDX5 DDX6 DENND5B DHX9 DIAPH3 DNAJA1 DNAJB2 DNAJC7 DSC1 DSG1 DSG2 DSP DYNC1H1 EEF1A1 EEF1D EEF1G EEF2 EIF3A EIF3B EIF3C EIF4A1 ENO1 EPB41L2 EPB41L5 EPN2 EPRS1 EPS15 EPS15L1 ETF1 EZR FABP5 FAF1 FAF2 FARSB FASN FKBP4 FLNB GAPDH GARS1 GCN1 GDI2 GFPT1 GIGYF2 GOT2 GPI GTF2I H2AC14 H2AC6 H2AZ2 H2BC26 H3C13 HBB HDLBP HGS HMGB1 HNRNPA1 HNRNPA2B1 HNRNPC HNRNPD HNRNPK HNRNPM HNRNPR HNRNPU HSP90AA1 HSP90AB1 HSP90B1 HSPA1B HSPA4 HSPA5 HSPA6 HSPA8 HSPA9 HSPD1 HSPH1 HUWE1 IARS1 IGF2BP1 IKBKG IMPDH2 IPO7 IRS4 ITCH JUP KEAP1 KIF14 KIF5B KPLCE KPNA2 KPNB1 KPRP KTN1 LARP1 LARS1 LDHA LDHB LRRC59 LUZP1 LYZ MAP4 MARS1 MCCC1 MDH2 MID1 MYCBP2 MYH9 MYO6 N4BP1 N4BP2 NAA15 NACA NAP1L1 NBR1 NCAPG NME1 NONO NPM1 NSDHL NSFL1C NUCLEOLIN OPTN OTUB1 OTUD5 PA2G4 PABPC1 PAICS PALLD PARP1 PC PCBP1 PCBP2 PCCA PCM1 PCNA PDCD6IP PDIA3 PDIA4 PDIA6 PDLIM1 PDLIM4 PFN1 PGAM1 PGK1 PHGDH PICALM PKM PLS3 PPA1 PPIA PPM1G PRDX1 PRKDC PSMC3 PSMC5 PSMD1 PSMD2 PSMD3 PSMD4 RAB11A RAB5C RAB7A RAC1 RACK1 RAD18 RAD23B RANBP2 RANGAP1 RARS1 RBMXL1 RGPD4 RNF20 RNF40 ROCK1 RPL14 RPS10 RPS20 RPS3 RPS7 RPSA RRBP1 RUVBL1 S100A7 S100A8 S100A9 SAR1A SBSN SCAMP3 SCYL2 SEPTIN11 SEPTIN7 SERPINB3 SF3A1 SF3B1 SF3B2 SGTA SMC1A SNRNP200 SNX1 SNX2 SNX27 SPART SPTBN1 SQSTM1 STAM2 STIP1 SUMO1 SUPT16H TAB1 TARS1 TAX1BP1 TBC1D15 TCAF1 TCERG1 TCP1 TKT TNPO1 TNRC6A TNRC6B TPI1 TRAFD1 TRIM25 TRIM28 TRIP13 TUBA1C TUBB TUBB4B TUT4 UBA1 UBA6 UBAP2L UBE2D3 UBE2G1 UBE2K UBE2N UBE2O UBE2R2 UBE2S UBE2V1 UBE2Z UBE3A UBQLN1 UBQLN2 UBR1 UBXN1 UCHL1 UCHL3 UPF1 URB1 USP15 USP24 USP25 USP5 USP9X VCL VCP VDAC1 VIM VPS13C VPS26A WAC WBP2 XRCC5 XRN1 YARS1 YTHDC2 YTHDF2 YWHAB YWHAE YWHAQ YWHAZ ZBTB33 ZC3HAV1 ZFYVE16 ZNF598

Column: 41467_2023_43326_MOESM6_ESM.xlsx-MIB1_BioE3_vs_MIB1_BioID-MIB1_interactome_BioID_Dho_et_al
Caption: a Western blot of BioE**3**  Supplementary Data 3
Genes (163): ADGRL2 AGFG1 AGO2 ANKRD26 ANTXR1 AP2A1 AP2A2 AP2B1 AP2M1 AP2S1 ARFGAP2 ARHGAP35 ASCC1 ASCC2 ASCC3 ATAD5 BRAP C2CD5 CABLES1 CCDC112 CCDC138 CCDC14 CCDC18 CCDC50 CCDC66 CCDC77 CCNB2 CCP110 CDK5 CEP131 CEP55 CEP63 CEP72 CNOT1 COASY CRNKL1 CSPP1 CSTPP1 CTNND1 CUL4A CUL4B CYFIP2 CYLD DDX4 DENND2C DIS3L DNAJA3 E2F3 E2F4 E2F5 E2F6 ECH1 EIF3A EIF3B EIF3CL EIF3M EIF4E2 EPB41L5 EPHA2 EPS15 EPS15L1 FCHO2 GCN1 GEMIN5 GEN1 GIGYF2 GPRIN3 HAUS1 HAUS3 HAUS4 HAUS5 HAUS6 HAUS8 HELLS HGS IBTK IFT74 IRS4 ITSN1 KIAA0753 KIF14 KMT5B LRRC49 LUZP1 MACO1 MAGED1 MAP3K7 MAP7D3 MED4 MFAP1 MGA MIS18BP1 MPHOSPH9 MTREX N4BP1 N4BP2 NEDD8 NME7 NUFIP2 NUP155 ODF2L OFD1 PALLD PCGF6 PCM1 PEG10 PGAM5 PIBF1 PIK3C2B PLEKHA5 PLK1 POP7 PPP1CA PRPF38A PTPN13 RBX1 RGPD8 RNF40 RPP25L RRS1 SCYL2 SMG7 SNX19 SPATA2 SQSTM1 SSX2IP ST7 STAM STAM2 STIL SUMO1 SYNJ2 TAB1 TAB2 TAX1BP1 TBC1D15 TBC1D31 TBC1D5 TBK1 TCHP TDRD3 TEX9 TFDP1 TJP1 TNRC6A TNRC6B TOP3B TP53BP2 TPGS1 TTK TTLL5 TUBA1A UBA52 UFD1 USP15 USP9X WDR6 WRAP73 XPO5 XRN1 YTHDC2 ZCCHC3 ZCCHC8

Column: 41467_2023_43326_MOESM6_ESM.xlsx-MIB1_BioE3_vs_MIB1_BioID-MIB1_targets_BioE3
Caption: a Western blot of BioE**3**  Supplementary Data 3
Genes (57): ABRAXAS2 APPL1 ASCC3 CALCOCO2 CEP131 CFL1 CYLD DDI2 DNAJA1 DNAJB2 EPN2 EPS15 EPS15L1 ETF1 FAF1 FAF2 GIGYF2 HGS IMPDH2 KEAP1 KPNA2 LDHB LUZP1 N4BP1 NACA NBR1 NSDHL OPTN OTUB1 PALLD PCM1 PCNA PICALM PSMC5 PSMD4 RAB11A RACK1 SCYL2 SGTA SNX27 SPART SQSTM1 STAM2 TAB1 TAX1BP1 TBC1D15 TCAF1 TNRC6B TRAFD1 UBE2R2 UBE2S UBQLN1 UCHL1 UCHL3 USP24 USP9X YTHDF2

Column: 41467_2023_43326_MOESM6_ESM.xlsx-MIB1_BioE3_vs_MIB1_BioID-MIB1_targets_and_MIB1_BioID
Caption: a Western blot of BioE**3**  Supplementary Data 3
Genes (19): ASCC3 CEP131 CYLD EPS15 EPS15L1 GIGYF2 HGS LUZP1 N4BP1 PALLD PCM1 SCYL2 SQSTM1 STAM2 TAB1 TAX1BP1 TBC1D15 TNRC6B USP9X
